Gene lists read by software from the paper's tables and supplementary files (Rummagene). Names were converted to human gene symbols, whatever the organism studied; row order is not kept.

Genes (6): ATG16L1, ATG7, HMGB1, IRGM, MTMR3, NOD2
Column: fimmu-16-1543040.nxml-Table_1-Gene

Paper: PMC12364704
